Paper: PMC5003873
Source: Rummagene, which extracts columns of genes from supplementary tables. Genes are given as human symbols even where the study used another organism, and not in the table's order.

Column: DataSheet1.XLS-TableS2_EdgeRDEGLens-Unnamed_2
Caption: was counted using existing gene models with HTSeq (Anders et al., 2014). Supplementary Table **S1**  Click here for additional data file
Genes (532): AANAT ABCA7 ABCF3 ABHD12B ABHD8 ACOT7 ACTA1 ACTC1 ACTN4 ACVRL1 ADAM11 ADAM12 ADD2 ADGRA2 ADGRB2 AGAP3 AGRN AIP AJAP1 AJM1 AK1 ALDH4A1 ALDOC ALPL AMPD2 ANKMY1 ANKRD13B ANLN ANO1 AP1B1 APBA3 APBB1 APC2 APOA1 ARFRP1 ARHGAP35 ARHGAP44 ARHGDIG ARHGEF11 ARID3A ARL4C ARNT ATN1 ATP1B4 ATP5F1B ATP5F1D ATP6V1H B2M B4GALT2 BCAN BCAP31 BCAR1 BCAS2 BCOR BHLHE23 BHLHE40 BLTP2 BMAL1 BMP2 BMP3 BMP7 BRD2 BRD4 BSN C1QA C7 CA14 CACNA1S CACNB1 CADM3 CAPN15 CARMIL2 CASKIN1 CASQ2 CBX4 CCBE1 CCDC18 CCDC61 CCDC80 CDH22 CDH3 CDHR3 CDK5R2 CDK5RAP3 CDON CELF3 CELSR2 CELSR3 CFD CGN CHRD CIAO1 CISH CKMT1A CNGA3 CNNM4 CNTNAP1 COCH COL15A1 COL16A1 COL18A1 COL1A2 COL2A1 COL3A1 COL4A6 COL5A1 COL8A2 COMMD4 COQ4 CORO6 CORO7 COX6A1 CPLX2 CPLX3 CPM CRELD1 CRIP2 CROCC CS CSPG5 CTDSP1 CTSV CUTA CUX2 CWF19L2 CXCR4 CYBA CYGB CYTH1 DAG1 DBI DBNDD1 DBNL DCTN1 DCTN2 DCTN6 DES DHX30 DMTN DNMT1 DNMT3A DSCAML1 DTX4 DUSP8 ECHS1 EMC4 EPDR1 EPHB3 EPN3 ERMN ESAM ESPN ETV3 FAAH2 FAM110D FAM131A FAM43A FASTK FBXO42 FGFR1 FGR FHIP1B FLAD1 FLII FOXC2 FOXO6 FSCN2 FSD1L FURIN FUS FXYD6 FZD1 GAA GAD2 GATAD2B GCG GIT1 GMPPB GNAI2 GNAT1 GNG11 GPR61 GPRC5C GPX1 GPX3 GRIN2C GRK2 GSE1 GUCA1A H2AZ2 HAP1 HAS2 HHEX HIC1 HMX1 HPCA HSPB8 HTR1B HYAL2 IDH2 IDH3G IGFBP4 IGFBP5 IGSF3 IGSF9 IL33R ILF2 INSYN1 IPO13 IRX4 IRX6 JCHAIN JUN JUP KANK3 KANSL1 KANSL2 KCNH2 KCNH7 KCNK3 KCNS1 KIAA0513 KIF7 KIFC3 KIRREL1 KLF10 LAMB2 LAMC3 LAMP3 LAMTOR2 LHFPL4 LHX3 LHX4 LIMK1 LLGL1 LMTK1 LOXL1 LOXL2 LOXL3 LRP1 LRTM1 LTBP2 LZTS2 MAB21L1 MAB21L2 MACROH2A1 MAF1 MAN2A2 MAP4 MAP7D1 MAPK8IP2 MAPRE3 MAPT MASP1 MAST3 MCRS1 MDK MFGE8 MGAT5B MIEN1 MISO1 MKNK2 MLLT6 MMP15 MPRIP MRC2 MRPL10 MRPL2 MRPL24 MRPL51 MRPL54 MRPS21 MT-ND6 MTCH2 MTCL2 MTSS2 MYBPC1 MYBPC3 MYH15 MYL1 MYO18A MYOM1 MYOM2 NACAD NAMPT NAV1 NCKAP1L NCOA1 NDRG4 NDUFV1 NEDD4L NEUROD1 NFIL3 NHERF2 NHS NID2 NKIRAS2 NOL4L NOTCH1 NPDC1 NPHP4 NPR3 NPRL2 NPTX1 NPTXR NR2F6 NRXN3 NTNG2 NUDCD3 NUMA1 OGDH OGN OLFML2A OLFML3 OLIG2 OSBP OTUB1 OTUD1 PAM PAM16 PAOX PATL1 PCGF6 PDE3A PDE6G PDK4 PDLIM7 PER3 PFKL PFKM PGAP3 PHB2 PHC2 PHETA2 PIEZO1 PIN4 PITPNM1 PITX2 PLCD4 PLEKHA6 PLEKHG3 PLEKHG5 PLP1 PMEL POLD2 POLG PPIA PPIB PPIL1 PPP2R2C PRDM1 PRDM8 PRKCQ PRUNE2 PSCA PSMD3 PTK7 PTPRH PTPRN PTPRO PTX3 PYGL QPCTL QSOX1 RAB11FIP5 RACK1 RAI2 RAP2B RAPGEF3 RARA RARRES2 RASGRF1 RAX RBM41 RBPMS RCC1 RDH8 RETSAT REV1 RGS14 RGS16 RHOU RIMS3 RIPOR1 RNF44 RNPEP RPL15 RPL19 RPL23A RPL35 RPLP0 RPLP1 RPS15 RPS17 RPS26 RPS28 RPS29 RPUSD1 RUNDC3A RXRA RXRG RYR2 S100A10 SAG SAMD11 SAMD14 SBF1 SCAP SCARF1 SCRT2 SDK2 SELENOM SEMA4B SERPING1 SEZ6 SEZ6L SFRP4 SFXN3 SGSH SH2D3C SHANK3 SHQ1 SIX2 SIX6 SKIC8 SLC12A5 SLC13A5 SLC15A2 SLC25A4 SLC38A4 SLC43A3 SLC4A2 SLC6A2 SLC6A8 SLC7A4 SLC9A8 SMARCA4 SMIM12 SMPD1 SMTNL2 SNCB SNED1 SNTA1 SOX8 SP1 SP2 SPARC SPEG SPHK1 SPIRE2 SPOCK2 SPTB SRCIN1 SREBF2 SRL SRRM3 ST3GAL2 ST6GALNAC4 ST6GALNAC6 STIP1 STK16 STRIP1 STXBP5L SUPT5H SYDE1 SYNPO SYT7 TADA3 TAFA3 TAGLN2 TBX2 TEPSIN TESK1 TEX264 TFEB TFPI2 THRA TIE1 TIMM13 TIMM50 TIMP2 TLCD4 TLE3 TLE5 TLN1 TMCC2 TMEM100 TMEM198 TMEM203 TMEM59L TMEM88 TMUB1 TNC TNFRSF25 TNIP1 TNK2 TNNC1 TNNT3 TNPO3 TPP1 TRAPPC5 TRIM3 TRIM62 TRIM9 TUBB TUBB3 TUSC2 TYK2 UBALD1 UBAP1L UCKL1 UNC13A UNC5A USF1 VCAN VTN WDR90 WNT9A WSB2 XYLT2 ZDHHC5 ZDHHC9 ZFAND2B ZNF335 ZNF362 ZNF385C ZNF513 ZNF609 ZNF628 ZNF814 ZNFX1 ZSWIM5

Column: DataSheet1.XLS-TableS3_EdgeRDEGTime-Unnamed_2
Caption: was counted using existing gene models with HTSeq (Anders et al., 2014). Supplementary Table **S1**  Click here for additional data file
Genes (57): ABI3BP ACTA1 ACTC1 ARR3 ARRDC3 BMAL1 BMAL2 CACNA1S CACNA2D4 CASQ2 CCBE1 CLUL1 CNGA3 CPLX4 ESRRB GADL1 GLB1 GLMN GRK7 GUCA1A HSPA1A HSPA5 IMPG2 INPP5B ITPR3 LAMP3 LBH MCF2L2 MYBPC1 MYBPC3 MYH15 MYL1 NET1 NFIL3 NIM1K NPAS2 NUP210 PDE6B PDLIM3 PER3 PITX2 PPEF2 PPP2R2B PRDM1 RGS9 RS1 SFRP4 SLC24A1 SLC24A4 SLC38A4 SPARCL1 TNC TNNC1 TNNT3 TPH1 WDCP ZNFX1

Column: DataSheet1.XLS-TableS7_DEGLens-Unnamed_2
Caption: was counted using existing gene models with HTSeq (Anders et al., 2014). Supplementary Table **S1**  Click here for additional data file
Genes (41): ABCG2 ADAMTSL3 BMAL1 BMP2 C7 CACNA2D4 CCDC80 CCN2 CNGA3 DNAAF9 ETNK1 GNAT1 GUCA1A HAS2 HSPH1 IL33R KALRN KCNH7 KDM1B LAMP3 LBH LONRF3 MT-ND6 MXRA8 NET1 NFIL3 NPR3 OTUD1 PDE6C PDK4 PRDM1 PRPF38B PTPRO PTX3 RGS16 SFRP4 SHQ1 TNC WDCP WNT9A ZNFX1

Column: DataSheet1.XLS-TableS8_PastRes-Supplementary_Table_S8_Comparison_of_single-gene_findings_with_past_exploratory_animal_studies_of_optically-induced_myopia_hyperopia
Caption: was counted using existing gene models with HTSeq (Anders et al., 2014). Supplementary Table **S1**  Click here for additional data file
Genes (19): ADAMTSL3 BMP2 CCN2 HSPA5 IMPG2 KALRN KCNH7 LBH MCF2L2 NDRG1 NPAS2 PDK4 PER3 PRPF38B PTX3 SHQ1 SPARCL1 TNC WNT9A

Column: DataSheet1.XLS-TableS9_DEGTime-Unnamed_2
Caption: was counted using existing gene models with HTSeq (Anders et al., 2014). Supplementary Table **S1**  Click here for additional data file
Genes (72): ABCG1 ARR3 ARRDC3 BMAL1 BMAL2 C1orf198 C7 CACNA2D4 CCBE1 CCN2 CD82 CLUL1 CMPK2 CNGA3 COL3A1 CPLX4 EGLN1 ELOVL2 ERAP1 ESRRB ETNK1 FAR2 GADL1 GLMN GRK7 GUCA1A HCFC2 HSPA1A HSPA5 IL33R IMPG1 IMPG2 INPP5B IQGAP2 ITPR3 KCNMB2 KDM1B LAPTM4B LBH LONRF3 MCF2L2 MX1 MYH9 NDRG1 NET1 NFIL3 NIM1K NPAS2 ODC1 PDK4 PER3 PPA1 PPEF2 PPP2R2B PRDM1 RGS9 RNF213 RNF34 RS1 SLC16A3 SLC24A1 SLC24A4 SLCO2B1 SPARCL1 STXBP4 TENT5A TES TNC UGT8 WDCP ZC3HAV1 ZNFX1
